Source: Rummagene, which extracts columns of genes from supplementary tables. Genes are given as human symbols even where the study used another organism, and not in the table's order.

Genes (51): ALDH1L1, ALDH3B1, ALOX15B, ATXN1, CALM1, CAPN1, CD44, CDC42, CDC42EP2, CDKN1A, CEBPB, CHI3L1, COL4A5, CORO1A, CORO1B, CTCF, FOS, FXYD2, GADD45B, GFAP, HIF1A, LGI1, LMNA, LTBP3, MAPK1, MAPK9, NR2F2, NRXN2, PPP1R14B, PRKCZ, RAD21, RASSF8, RCE1, RCOR2, S100A8, SACK1B, SART1, SCN2B, SHC1, SRC, STAT3, SYK, SYNJ1, SYT12, TGFB1, TMPRSS13, UNC13C, VEGFA, VIM, YWHAZ, ZDHHC24
Column: Table_1.xlsx-Suppl_Table_1-Supplementary_Table_1_Biological_aging_genes_identified_from_the_literacture_search
Caption: muscles associated with aging (3), and genes associated with aging and mortality (4) ( **Supplementary Table S1**)  Click here for additional data file

Genes (52): ALDH1L1, ALDH3B1, ALOX15B, ATXN1, CALM1, CAPN1, CD44, CDC42, CDC42EP2, CDKN1A, CEBPB, CHI3L1, COL4A5, CORO1A, CORO1B, CTCF, FOS, FXYD2, GADD45B, GDAP1, GFAP, HIF1A, LGI1, LMNA, LTBP3, MAPK1, MAPK9, NR2F2, NRXN2, PPP1R14B, PRKCZ, RAD21, RASSF8, RCE1, RCOR2, S100A8, SACK1B, SART1, SCN2B, SHC1, SRC, STAT3, SYK, SYNJ1, SYT12, TGFB1, TMPRSS13, UNC13C, VEGFA, VIM, YWHAZ, ZDHHC24
Column: Table_1.xlsx-Suppl_Table_2-Supplementary_Table_2_Cox_proportional_hazards_analysis_on_Taylor_et_al_training_cohort_adjusted_for_Gleason_score_and_chronological_aging
Caption: muscles associated with aging (3), and genes associated with aging and mortality (4) ( **Supplementary Table S1**)  Click here for additional data file

Genes (51): ALDH1L1, ALDH3B1, ALOX15B, ATXN1, CALM1, CAPN1, CD44, CDC42, CDC42EP2, CDKN1A, CEBPB, COL4A5, CORO1A, CORO1B, CTCF, FOS, FXYD2, GADD45B, GDAP1, GFAP, HIF1A, LGI1, LMNA, LTBP3, MAPK1, MAPK9, NR2F2, NRXN2, PPP1R14B, PRKCZ, RAD21, RASSF8, RCE1, RCOR2, S100A8, SACK1B, SART1, SCN2B, SHC1, SRC, STAT3, SYK, SYNJ1, SYT12, TGFB1, TMPRSS13, UNC13C, VEGFA, VIM, YWHAZ, ZDHHC24
Column: Table_1.xlsx-Suppl_Table_3-Supplementary_Table_3_Cox_proportional_hazards_analysis_on_BEAT_AML_training_cohort_adjusted_for_cytogenetic_risk_score_and_chronological_aging
Caption: muscles associated with aging (3), and genes associated with aging and mortality (4) ( **Supplementary Table S1**)  Click here for additional data file

Paper: PMC10512286
